Paper: PMC10863485
Source: Rummagene, which extracts columns of genes from supplementary tables. Genes are given as human symbols even where the study used another organism, and not in the table's order.

Column: igad139_suppl_supplementary_tables_1.docx-0-Unnamed_0
Genes (9): C2, C3, CENPX, UBA7, ACKR2, MAB21L3, DIO3, C4A, DIO2
